Paper: PMC12491515
Gene lists read by software from the paper's tables and supplementary files (Rummagene). Names were converted to human gene symbols, whatever the organism studied; row order is not kept.

Column: 41598_2025_Article_16987.nxml-Table_3-Configuration
Genes (8): C12orf57, C2, C3, C4A, C5, C6, C7, C9
